Source: Rummagene, which extracts columns of genes from supplementary tables. Genes are given as human symbols even where the study used another organism, and not in the table's order.

Genes (577): UBAP1, KDR, HBA2, NOS2, F11R, EDN1, CCS, ATM, CD34, TIMP1, CX3CL1, CPB1, APPL1, UCP2, RHOA, DES, MTRR, IRF6, MMP14, TBP, IL4, FANCC, C5AR1, FCGR1A, APOD, HMGCR, PF4, CSF2, P2RY12, NPRL3, CDC42, MPO, BRCA1, ACD, TRIM37, POMC, TNFRSF1B, VNN2, FGF2, CCL7, PRL, PLAU, THBD, PTPRC, SELPLG, IL1A, CXCL16, F5, KITLG, C16orf82, MMP3, MBP, CHDH, CBLIF, PLA2G7, MMRN1, ERCC2, FOS, MKI67, HBA1, DMPK, JUN, NOS3, AGT, TNFRSF25, ENPEP, CEP70, TPSAB1, SLC25A4, SPP1, RXFP2, CLYBL, OR10A4, AGTR1, ADI1, NPPB, DDX4, FLT1, NAT2, PSMD1, SERPIND1, PDGFB, NRCAM, TNF, TFPI, CXCL8, DLL1, PHGDH, PTH, ANTXR2, LIPC, RRBP1, YWHAZ, SREBF1, KIT, PSEN1, PTGDR, HGF, CREM, GYPC, TNFRSF17, ADA, CCN1, FOLH1, VEGFD, EPS15, ANGPTL4, OLR1, APOE, PADI4, VWF, SRD5A1, GSK3B, HSD17B1, CIC, CD36, PER1, PLTP, CCL2, MAPKAP1, KLRB1, MERTK, LAT2, GJA1, GGT1, DDAH1, GP5, TNFRSF1A, ABCC6, FPR1, MYC, CCR5, GCG, AIF1, PPARA, ANPEP, CXCL9, LTF, LCAT, NR3C2, PGR, EXOSC1, POR, ADIPOR2, CD69, MMP7, ALOX5AP, FLII, ADM, SOAT1, AVPR2, CYP27A1, RIT2, CCL19, NME1, PAPPA, IGF1, PVR, ARSA, PDGFA, ADIPOR1, SIL1, NUMB, MMP9, CCR7, MB, XRCC1, NCSTN, IL6ST, ADAM17, HMOX1, CD244, TSPAN33, ICAM1, DNAJC5, APOA1, TAMALIN, GNAS, TIMP2, CAV1, CETP, ENTPD1, CST3, ITGB2, NUCB2, PSEN2, LAMC2, MMP1, TAC1, F2RL1, ZNF143, TCF7L2, CXCR3, LCT, IL2RA, ATP5PF, ABCG1, F8, FBN2, TFRC, PTS, EGFR, IL1R1, FANCB, CD40LG, ARFRP1, KNG1, IL2, A2M, ASIC3, NOVA2, RGS5, BRD1, PTPN11, CCL13, ELN, TLR2, CD68, VIM, ACE, SOD3, CCN2, ACTB, SULT1A1, SLC6A3, CYP19A1, MAPK3, CS, B2M, CAT, ZIC3, LCN2, TEK, HPSE, AMELX, SELL, RAPGEF5, BLVRA, CD74, FABP3, MTHFR, CH25H, CXCR2, DPEP1, CDA, PDXP, BCL2, FEZF2, F12, TNFRSF14, SLC26A5, EP300, RRS1, SMS, VEGFA, CDH5, SERPINC1, MIF, LRP8, PON1, FOXP3, SMN1, CD28, NR1D2, HSP90AA1, SOD1, HTR2A, BGLAP, LPA, SELE, LGMN, PRKCA, IL1B, ADCY7, ITGA2B, ADAM10, PRTN3, FCGR3A, BRCA2, JAK2, GKN1, F13A1, FXYD5, MCAM, VTN, AIFM1, OPA1, OTOR, CCND1, SST, CDKN2B, CXCL12, CDKN2A, PTK2B, GP9, IL10, MAPK8, B4GALNT2, AHSG, AHSP, TAT, ANXA5, AAAS, TIE1, XRCC5, CSF1R, BLTP1, CCR4, LRPAP1, DNTT, APCS, LDB3, C4B, CARD8, CD2, ADIPOQ, SPARC, SHBG, ITGB1, MMP2, MYDGF, FLNB, CD44, PRNP, PGLYRP1, CXCL11, CD40, MEFV, PRKAA1, MAPK1, DPP4, TNNI3, MANBA, F10, PNMA2, GPI, SELP, RBM12, MVD, GJA8, NAAA, RETN, APOC3, PXN, FGF4, CX3CR1, CSF3, CD86, CNOT8, PLA2G4A, UMOD, FUT2, CD63, MBL2, RENBP, GATA3, ARSD, RNF130, PPARG, RETNLB, SRI, TNFSF14, CCL21, PTCH1, PALM, CYBA, CRP, ITGA2, CD79A, SAA1, TWIST1, EPB41L3, LMNA, PFDN4, SPINK1, FEN1, NOC2L, MLC1, TSLIG1, NOS1, ACHE, SERPINA3, USF1, SMARCAL1, C3, CD46, TES, TGFB1, RALBP1, IL18, MAX, NF2, PLAUR, FEM1A, TNFSF10, FASLG, ITGAL, FAS, IL6, JPH3, CPM, CFTR, IFNG, EPO, COIL, FGG, NUDT6, C2, FGF23, PLAT, AKT1, FURIN, CCR3, ANGPT1, PPBP, EMB, CBS, ENG, TLR4, EDIL3, TNFSF11, PTGER4, TNFRSF4, MAPT, HSPD1, PCSK5, CD33, GHSR, MSR1, LMX1B, AOC1, CA5A, TNC, TNFSF15, ABCA1, AKTIP, LRP5, SP6, PCNA, BAX, HSD11B1, CDH13, STAT2, VCAN, TYRO3, TF, UTS2, TNFRSF11B, FCGR3B, APEX1, PLA2G15, EGF, ABO, LPO, MAOB, NGF, PTGER1, ITGAM, ROS1, BACE1, ALLC, CEACAM8, SCARB1, CDK2, LGI1, XDH, IL1RN, CCR1, SCD, LEP, RRAD, PNKD, GP1BA, ARG2, CXCR4, ITGA1, F11, LIAS, NFKB1, DCBLD2, MYB, ALB, S100A6, ANGPT2, ABRA, REN, ABCD1, SLC20A1, CD14, IGFBP1, ACTG1, CD80, PTPN6, IL16, SERPINA1, PLK4, PAH, PTX3, LDLR, SNRPB, HFE, HMGA2, RORC, SERPINE1, KCNH2, NPC2, CD4, LPL, PTGES, MRAS, EIF2B5, SLC5A7, PTGER3, CD151, GHRL, APOB, ENPP1, APP, ACR, APOA2, NPY, GRIP1, SHB, IL13, TUBGCP4, DBH, FGFR3, CTNNB1, F3, INS-IGF2, BTG3, IL24, ESR1, ADD1, VEGFC, VCAM1, ALDH1A1, ITGA5, GNPTAB, PCSK7, DYM, PIK3C2A, SMN2, PROM1, VSX1, HSPA4, LRP1, PTGS2, TFCP2, ITGAX, CSF1, SMAD3, STAT3, BMP2K, NRG1, CASP8AP2, CP, NAMPT, HSPG2, CYP46A1, TGFB3, COLQ, B3GAT1, G6PD, MMP8, THBS1, H1-6, APC, BSG, MMD, GTPBP4, PMAIP1, OSM, AOPEP, GNB3, SERPINF1, KRT10
Column: medi-99-e20404-s002.xlsx-周围动脉闭塞疾病相关基因-Ensembl_Gene_ID
Caption: Supplemental Digital Content

Genes (585): MMP1, THBS1, LCN2, SPINK1, F8, GYPC, C4B, APOC3, CD40LG, GNPTAB, CDH5, LPA, PRNP, ANXA5, THBD, NR3C2, KDR, CD14, ITGB1, DNTT, PAPPA, NPY, MMP3, ITGA1, VEGFA, CD33, GCG, LAT2, CCR3, A2M, GP1BA, GATA3, AHSG, CD2, B4GALNT2, LMX1B, OSM, PTPRC, LRP5, CREM, CH25H, ABCD1, TNFSF15, TPSAB1, PTCH1, PCSK5, TNFRSF17, COIL, SOD3, ADIPOQ, CCR1, XRCC1, STAT2, SCD, LRP8, CD69, ALDH1A1, PSEN1, GPI, PTPN11, GJA8, PER1, CCL13, LDLR, AGT, FLII, NOC2L, PROM1, TBP, GRIP1, NCSTN, EGF, PVR, ANGPT1, SLC25A4, ROS1, LMNA, PSMD1, VCAM1, CCR5, CXCL12, FASLG, CD46, HP, FGF4, MAOB, DYM, HMOX1, SERPINF1, PXN, ANTXR2, VCAN, SIL1, CX3CR1, TNNI3, CXCL11, FGF23, ELN, SRI, NRCAM, APOA2, BACE1, BRCA1, TNFRSF14, BCL2, NGF, TFRC, CCR7, ACTG1, MAPK3, LPO, CXCL9, MYDGF, UTS2, ABRA, CP, GJA1, BSG, MAPK8, NRG1, ATP5PF, PTGS2, TFCP2, BAX, CX3CL1, NUCB2, MMP9, ACE, HMBS, PNKD, TNFSF10, CD74, AIF1, AVPR2, AKTIP, TNFRSF1B, PTK2B, SLC6A3, KIT, EPB41L3, TFPI, NPPB, RENBP, ADAM10, ALLC, SST, F11, LCAT, SHB, BLVRA, XRCC5, EPS15, DNAJC5, EPO, B2M, EDN1, GHRL, PRL, REN, PGR, BTG3, PLAUR, DMPK, CNOT8, SMARCAL1, LGI1, MAPT, CHDH, IL24, SREBF1, TIMP1, MRAS, DES, APOD, DBH, PTS, HSPG2, COLQ, FEM1A, ESR1, CCL3, CD244, JAK2, ATM, FPR1, FOLH1, G6PD, RGS5, MBP, P2RY12, ASIC3, NR1D2, SOAT1, HSD17B1, CARD8, JPH3, PDGFA, CST3, NFKB1, SELE, CXCR3, HTR2A, VWF, AIFM1, HPSE, SPP1, DCBLD2, CCL5, C3, ITGAX, SERPINA3, BRD1, MYB, ITGA2B, IL1RN, ADI1, TYRO3, TNC, IL2, PCNA, FOS, PTGER1, NOS1, CBS, ADCY7, GP9, ALOX5AP, RNF130, ABO, MBL2, CYBA, TEK, SERPINE1, EGFR, BGLAP, USF1, MKI67, IL10, CSF2, F11R, IL18, ENPEP, ITGB3, F5, RETNLB, LPL, CCL19, IL6, MB, GHSR, FGG, IGFBP1, OPA1, TNFRSF25, PRKCA, NAMPT, PF4, TCF7L2, IL4, NME1, PLAU, AHSP, RETN, ADIPOR2, B3GAT1, PPARA, CCL18, CTNNB1, ACTB, MMP8, PRKAA1, NOS3, C16orf82, PLA2G4A, RRBP1, CD151, PNMA2, OLR1, TIE1, MMP7, ITGAL, EP300, OTOR, PDXP, APC, CD34, FANCC, NAT2, CASP8AP2, CCL21, PLA2G7, SMS, IL2RA, APCS, F13A1, LTF, TLR2, EMB, HSD11B1, CRP, NUDT6, PTGER4, C2, TNFSF11, FABP3, SPARC, ACACA, CD4, GSK3B, CLYBL, ANGPTL4, RHOA, SP6, PFDN4, IRF6, BRCA2, SLC26A5, PSEN2, ABCG1, APEX1, F12, SLC5A7, CDC42, CD86, SCARB1, KITLG, TF, ARFRP1, CCND1, HSPA4, AAAS, KLRB1, RRS1, SERPINA1, ITGA2, ICAM1, RORC, HMGCR, PLK4, POR, ALB, CSF1R, SELL, CCL7, ITGAM, PTH, CXCL16, TUBGCP4, JUN, PTX3, SELPLG, FLNB, CPM, MANBA, ENTPD1, PLA2G15, CAV1, EXOSC1, CCS, LEP, CCN1, H1-6, ZIC3, ADAM17, RBM12, MMRN1, IL16, HBA2, VIM, IFNG, ADIPOR1, MPO, MLC1, NUMB, ARSA, TGFB1, APOB, MSR1, DLL1, PRTN3, LGMN, F3, CAT, SAA1, CD63, BMP2K, POMC, CDA, GKN1, FXYD5, UMOD, ARSD, LRPAP1, MAPK1, PMAIP1, CYP27A1, ADD1, CYP46A1, ENG, KCNH2, PTPN6, FCGR3A, YWHAZ, RXFP2, PLAT, ITGB2, CCL4, TIMP2, APOA1, F2RL1, GP5, CD40, ENPP1, UBAP1, DDX4, TNF, CS, CA5A, CSF3, LRP1, TRIM37, SLC20A1, ADM, AKT1, KRT10, MMP12, CD28, FUT2, FEN1, GNAS, CXCR2, FGF2, SELP, VNN2, CCR4, PTGER3, LCT, PON1, DDAH1, GH1, PTGES, IL1B, HGF, NPC2, SULT1A1, PAH, CFTR, ACR, SERPIND1, C5AR1, MVD, CD68, VEGFC, MERTK, SMN2, MMP2, TSLIG1, CIC, ABCA1, GNB3, SHBG, PLTP, HBA1, PCSK7, FOXP3, TLR4, LAMC2, ANGPT2, CDKN2A, TAMALIN, OR10A4, PHGDH, AGTR1, MEFV, ABCC6, CDK2, EIF2B5, PADI4, GGT1, CSF1, TES, MMD, IL1R1, IL1A, FCGR3B, DPEP1, CD80, CDH13, TNFRSF1A, MYC, VTN, F10, CD44, STAT3, ACD, SERPINC1, NF2, MTRR, TNFSF14, NOS2, TAT, RAPGEF5, SMAD3, FGFR3, IL6ST, FBN2, HMGA2, DPP4, CEACAM8, MIF, FURIN, S100A6, FEZF2, LDB3, CPB1, PTGDR, AMELX, ANPEP, GTPBP4, SRD5A1, ADA, VEGFD, INS, AOPEP, TSPAN33, APOE, GTF2I, NPRL3, SOD1, KNG1, RRAD, EDIL3, HFE, FLT1, VSX1, FANCB, IGF1, MMP14, TWIST1, PPARG, PDGFB, MCAM, SNRPB, APPL1, CCN2, LIAS, FAS, MAPKAP1, ARG2, CXCR4, TNFRSF11B, TAC1, CETP, NOVA2, CXCL8, PALM, MTHFR, NAAA, XDH, CCL2, RIT2, SMN1, PPBP, BLTP1, MAX, CYP19A1, PGLYRP1, APP, TGFB3, ITGA5, IL13, CD79A, FCGR1A, PIK3C2A, CEP70, CDKN2B, RALBP1, CD36, HSPD1, ZNF143, TNFRSF4, ACHE, LIPC, UCP2, ERCC2
Column: medi-99-e20404-s002.xlsx-周围动脉闭塞疾病相关基因-Associated_Gene_Name
Caption: Supplemental Digital Content

Genes (40): LDLR, MCAM, GJA1, LRP5, SCD, IL1B, VCAN, A2M, PTS, SPARC, TIMP2, CD74, SLC25A4, CCN2, ALOX5AP, CAV1, DCBLD2, SERPINA3, SOD1, BLVRA, APP, CX3CL1, GYPC, PTPN11, UCP2, USF1, STAT3, CXCL12, FCGR3B, PPBP, PADI4, RGS5, TFPI, ANPEP, MMP12, PDGFA, ITGB1, OSM, CBS, DYM
Column: medi-99-e20404-s006.xlsx-Sheet1-Gene
Caption: Supplemental Digital Content

Genes (278): STAT1, TWIST1, NFKB2, HDAC4, FOXF2, NFKB1, TEAD1, EHMT2, CREBBP, SMAD2, IRF3, TGFB1, IFNG, STAT4, DNMT3B, CCND1, NFIB, NANOG, RBPJ, SP7, ASCL2, ERG, ATF4, NFATC3, MYC, GATA2, SMAD3, MAFB, E2F2, E2F3, CEBPB, FOXO3, FOS, LEF1, NCOR1, GRHL2, DDX6, MAPK14, LIN28A, BPIFA1, PBX1, MBD2, FOSB, KDM1A, LMX1A, ETS2, FOXM1, SOX9, MEF2D, ZBTB16, RXRA, DTX1, RUNX2, GNRH1, EGFR, KDM2B, CDK4, PITX2, ETS1, PPARG, LIN28B, ESR2, SNAI1, RELA, BMPR1A, BMP2, NR1H3, ZBTB7A, KDM5B, JMJD1C, BRD4, HOXA10, TLR4, PTEN, PIM1, MUC1, BMI1, YAP1, AKT2, TLX3, IFNB1, TLR7, FUS, MNT, BRCA1, FLI1, TCF3, SP1, HDAC1, HOXD10, CREB1, TP73, ESR1, JUNB, AHR, IRF1, EGR1, TEAD2, HES1, RREB1, TP53, HIF1A, KAT2B, SRSF1, TH, MEN1, ZBTB4, EHF, MRTFA, BCL6, PAX6, E2F7, BMP4, KMT2A, SOX2, ZFP42, JAG1, EPAS1, BANP, JUN, HSF2, FOXA2, HNF4A, REL, POU2F1, HOXA9, IRF4, HNF1A, FOXP3, EP300, BMP6, REST, TFAP2A, PDGFA, HDAC2, RUNX1T1, ETV5, MXI1, CBFB, GATA4, TAL1, MITF, ITGB3, BMPR1B, BCLAF1, MECOM, KLF3, DDX5, NFE2L2, RARA, TFAP2C, IL1B, NR3C2, TLX1, SIX1, SRF, CDKN1A, KHSRP, MAX, ZIC1, EMSY, STAT3, BRD2, SON, GATA1, PELP1, AKT1, PSMD9, DDIT3, PKM, KLF9, RELB, GATA6, NR5A2, SKIL, SOX4, E2F1, MYCN, DDX53, TNFSF12, NR1H2, SPRR2A, PAX4, THRA, EZH2, PLK1, TP63, NR1H4, CAMP, HOXB7, PBX2, POU2F2, USF1, F2, CTNNB1, CUX1, BRD7, VDR, EED, FOXO1, TNF, CFTR, CEBPD, AGO2, HMGA1, TLR2, CDX2, ETV4, ZEB2, RUNX3, BCR, ARNT, PRDM1, SMAD1, POU5F1, ESRRG, ELK3, BCL2L2, NR0B2, DOK7, DNMT3A, XBP1, CDKN2A, KLF4, SNAI2, GRHL3, KLF8, DNMT1, FOXD3, CEBPA, SIRT1, TCF4, KLF2, MYF6, SMAD4, RUNX1, SUZ12, SREBF2, TLR8, MEIS1, MYF5, RPS6KA5, TCF7L2, ZEB1, IL6, KDM2A, FOSL1, PPARA, KLF5, ATOH8, GLI1, AR, HDAC3, TAF15, KDM4A, ELK1, MYOD1, RBBP5, TRIM32, MMP9, GFI1, MYB, SRC, NKX2-5, IL4, SPI1, MYOCD, YY1, HSF1, NF1, HLF, GATA3, SREBF1, UBE2I, NFE2, MEF2A, MYOG, EGR3
Column: medi-99-e20404-s007.xlsx-Sheet1-Predicted-TF
Caption: Supplemental Digital Content

Genes (1680): PLSCR4, PRDM16, NUP88, SUCLG2, NR2F2, MSH6, CDS2, MED1, CALD1, ADAMTS1, EEF1G, H4C3, HSPA2, CNBP, MKRN2, DERL1, TSEN15, NDUFA12, SDC2, RRP36, COX6B1, TIMP2, PPA1, TFPI, MRPL45, KIF1B, TMEM126A, DEK, GTF3A, HMCES, KDELR1, UBL5, DYM, GORASP2, COL8A1, UBE2Q2, DIAPH1, UBQLN2, USO1, TGFB1I1, SRF, TXNIP, SRPRB, HINT1, RARRES1, ISM1, SCD, ANXA11, WASL, ITM2A, BUD23, TMEM59, SERF1B, CENPB, MAP3K5, PURB, FBH1, FZD4, TRIM2, VCAN, PEBP1, UGGT2, SELENOT, BUB3, MRPS28, CBX7, SELENOF, IRF2BPL, WDFY1, RAB11FIP5, ZNF462, EEF2K, BTBD6, DYSF, CCND2, COX17, NDUFS3, RHOT1, TOR1AIP1, RPL24, ATP6V1G1, NPTN, SESN1, LRP5, HEBP2, BACE2, IGFBP6, COPS5, HBG2, SEC61G, TCEAL3, PCM1, ACKR3, EGFLAM, SMARCE1, PEA15, TRAPPC4, NIFK, RBIS, YWHAQ, LRRC1, NUDT9, VEZF1, SMAD4, POMP, SLC2A1, NAA38, NDUFA1, CSF3R, CTBP1, MT2A, SPINT2, SET, MEF2C, TPM2, TTC27, ZNF148, PBX2, ERBB2, IFTAP, MANBAL, LRIG1, YY1, PACSIN2, NR2F6, C2CD2, CCND3, EFEMP2, CGGBP1, ARHGAP1, UBE3A, DNAJB11, CDH2, UBE3C, DYNLL1, SVEP1, PARK7, RCAN2, EIF3K, TRMT5, ZNF302, SOX18, NDUFB7, MFGE8, G3BP2, TPI1, HSBP1, IER3, FAM117B, SMIM19, PXDN, TC2N, JTB, TMEM230, ZNF22, PLAC9, MRPL15, NSMF, NBL1, RETREG1, HOXA9, MUC1, MAN2B2, H2AZ1, PLS3, MXRA7, OSBPL5, MECOM, NTN1, PJA2, CALU, MGP, SELL, RAB9A, ARPP19, UNC50, USP9X, KCTD20, PCDH18, RNASEH1, CHSY3, PPCS, NCOA3, CHPF, ACADM, FBXO11, SHMT2, RDH11, CCNG2, NDUFB3, KLF15, ETFRF1, TARS1, CALM1, TMT1A, NUP54, CDO1, RAMP1, CTSZ, FERMT2, LAMC1, TNPO1, ALDH2, RPL39, SLC41A3, MED20, MRPL20, SCRG1, SLC22A3, SNRPG, CPSF3, POLR3C, DPY30, MRAP2, PRKDC, RAB11A, CIAO2A, SMIM7, CLEC14A, SORT1, TXNRD1, SERGEF, IL13RA1, LYRM1, TSLIG3A, OGN, HSPA8, NDUFB6, SELENOM, PPP1R14A, PCMT1, C1RL, KAT6A, COMMD6, SYNC, ZMPSTE24, REV1, MRPL51, FHL1, ALDH3A2, SRGN, FCHSD2, NDUFS4, GLO1, ZCCHC14, ZNF385D, GLTP, ZCCHC24, FAHD1, CLN5, CHD8, C8orf33, NONO, PPIAL4A, MANF, STAU1, RDH14, LMCD1, NAE1, ENAH, HOXC6, ZFAND1, RRAGB, FAM13B, SEPHS1, SMIM14, PSMB6, FAT1, IL1B, FOSB, PPP1R2, PDLIM3, STARD13, RAB10, ACSL1, NUMA1, PSMA6, ANKRD10, AAMDC, SCARB2, AURKAIP1, TGFBR3, SLC39A1, FYTTD1, SCFD1, CETN3, SNAI2, USP14, RPL31, THBS2, RPL36AL, SHKBP1, PDE5A, NEXN, NDUFB5, CRBN, COMMD3, SYVN1, RECQL, NET1, RPL37A, FOXN3, ORC6, CLEC2D, MRGBP, LAIR1, LOXL1, TWSG1, REEP5, ARL16, MAT2B, EPRS1, GAS6, REPIN1, ATXN2, SNRNP27, ARL6IP5, GYPC, EIF3I, KATNAL1, GUCY1A1, KCNA5, LIMCH1, ARID5B, NDN, CNPY2, SBSPON, EZR, TRAF5, TOX2, METTL5, NIBAN1, BTF3, MYL9, PTPRE, SOBP, UQCRH, CLNS1A, RAB31, TM9SF3, HSPA12A, CAND2, YIF1A, CRY1, UQCRHL, WSB2, TRIM44, PADI4, NDUFB11, THUMPD2, CDC42EP4, MBNL1, ACTR6, PDGFA, TCEAL1, CCDC6, ANG, FBXO31, RPL34, SLC35E1, PIK3R1, PPM1B, AZIN1, SPECC1L, PRKRA, SLC35A5, GHITM, ACP1, TRA2B, LEPROTL1, MID2, PROCR, CCDC107, UBE2V2, AK4, RSU1, NUAK1, HBEGF, EFR3A, SOCS2, PKD2, CCPG1, ARHGEF17, KIAA1191, TLE1, ZNF532, MAOA, DUSP23, SNX3, PIAS1, CUL4A, CD99L2, TMSB4X, MALSU1, RPL12, PCLAF, BMI1, SCMH1, FNBP1L, RB1CC1, RPS4X, UFC1, COPRS, FAM217B, FRG1, HSPB8, S100A4, NEDD8, STOM, VASN, MMUT, RHOC, GFM1, NFX1, POLR2F, SGCE, VPS26A, HADH, PSME1, CEBPB, PCBP1, ZYG11B, NFIA, NNMT, ITIH5, OSTC, CHAMP1, ADH1A, FOXO3, YIPF6, ZDHHC8, MSL3, DERA, SERF2, VAMP2, ITGB5, ATG14, CISD1, GLB1, NME1, CNST, ALAS2, PDCD10, SETD3, AKIRIN1, MRPL50, NAA20, HMGB1, PTPRF, LMOD1, PAK1IP1, TAF15, RYK, IGFBP2, GYG1, LLPH, LSM14A, BRIX1, PDPK1, TIMM10, ITGA8, SLC25A3, SHC1, COX7B, ROCK2, MAP1LC3B, GARRE1, ATP8B2, EBF1, AARS1, CCDC50, ATP5F1A, CAVIN3, RPS21, SAP30, MFHAS1, PPP1R3C, ZFAND5, DPM1, TMEM87A, CCDC102A, SLC30A5, XAB2, TENT4B, CCNI, MFAP4, CWC15, DDR2, NCS1, LRRC32, SDHD, ANGEL2, ANKRD35, ARHGAP10, SPRY2, AMY1A, ZFHX3, KHDRBS3, PDGFD, SCARA3, TMEM14C, RYBP, A2M, ING3, EIF3E, CD58, HNRNPDL, CCT3, JAM3, KLHL24, MYLIP, KLHL9, SPEN, ZMYM6, CTNNA1, TIMP4, STARD7, KPNA4, TEX2, NOL7, RPL6, MIMS2, NENF, TSPAN3, ZDHHC9, LDAF1, PHLDA1, C1orf54, NDUFV2, PSMA3, ALDH1B1, PLXDC2, MTRF1L, VPS29, MRPS21, RPL27A, PSMC2, FSTL3, SOD1, SIVA1, YWHAH, WDR13, ZBTB20, AK2, ALG5, C19orf12, PSMG1, MRPL22, LDHB, ATOH8, PSMB4, TMEM98, ATP5PB, JAG1, TMBIM4, ZMYND11, OLFM1, PAM, NOP58, LMBRD1, RSL24D1, AGO2, RNF181, MRPL54, GATD3, MYO9A, ERLEC1, MED30, TPD52L2, NFE2L1, ARF4, RPS18, DNAJC10, PHACTR2, TOMM5, BCL2L13, NDUFA7, IFNGR2, LAMA5, MYO1B, KCNMA1, PLRG1, RECK, LSM7, WAS, STAT3, MIF, TMED4, HNRNPU, PKD1, SPARC, CES3, SORBS1, RBSN, CCN2, NACAD, MRPL23, DYNC1LI2, SMNDC1, CFI, RASL11B, DCUN1D4, RBBP7, PPP2R2B, NFIC, SSU72, KLF9, EMC4, MAP2K2, AOX1, PIGP, PCSK5, MEDAG, ATP5ME, THAP11, MMP25, SLC39A14, ZNF689, MAGOH, TMEM106C, UQCRFS1, SMIM26, CACNA1H, DPYSL3, SRP9, MICOS13, PSMC6, PMP22, RPL9, SLC1A3, RPS15A, MDH2, GAS1, PRUNE2, TMED5, MRPS18C, ACTN1, CDC26, TMEM14B, WFS1, SCOC, PLPP1, SCYL1, SEC11C, NOSIP, PPM1L, SRP14, FBXO33, SPCS1, IGIP, CRLS1, LARGE1, CCDC12, SPOP, EEF1B2, SLIRP, GSTO1, APP, OSBPL9, DCAKD, TMOD1, HDDC2, HMGN1, MCM3, GJA1, GPX4, RRM1, MT1X, GPER1, BMPR2, MKKS, NDUFAF2, WASHC3, CERS6, RNF19B, PPP2R3C, FBXO32, ZBED5, RAB22A, DCTN6, SPRYD3, ATP6V1D, C3orf70, ATP9A, SERPINA3, LSM1, HCFC1, TIPE3, CPD, CXXC5, EMILIN1, CRYZ, COPA, ARL5A, ATP5MG, PGM5, FMOD, QDPR, UCHL3, LEMD3, FKBP5, PRRX1, HACD3, PLXNB1, DYRK2, ATP2A2, H2BC12, ZNF223, EFNB2, PHB1, LPIN1, NARS1, MGST2, MRPL18, AIMP2, MSRB1, NUCKS1, PSMB1, PTH1R, AOC3, KHDRBS1, SGCA, PHACTR4, SERBP1, DCTN2, TFG, GID8, EIF3F, CRIP2, SRSF2, MAP2K1, UQCRB, ASNS, HNRNPD, COX7C, FBLN2, RWDD1, KLHL42, ENY2, PSMA1, RPL26, LAMB2, CAB39, PSMA5, TRMT112, RIMS3, MT1E, ZNF428, GRSF1, ZCCHC9, DEDD, TMEM109, HEPH, DHRS3, SPCS2, RPS9, EIF4A1, MATR3, FADS1, LPP, ETFA, C7, CALM2, ACVR1, RPLP0, GPRC5C, POLR2J3, MTX2, PPARG, CDC50A, MTLN, PSMB5, RERG, APPBP2, SSBP1, RRAGA, H2AJ, RCN1, NDUFB10, ZFR, PCOLCE2, CTSB, ANXA7, HSPA5, EFHD1, RPS6KB1, NAP1L4, CTDSP2, CHMP5, PTPN12, UQCC2, ACKR1, DBI, KDSR, MBNL2, MNDA, PLPP3, RBPMS, ACADL, CHCHD2, TXNDC9, HSPE1, ANAPC4, ACTA1, MOCS1, ECM2, ANGPTL2, ATP5PF, TMEM181, PLAAT3, HNRNPA0, PMPCB, ID3, SH3RF3, ITGA3, CX3CL1, INMT, BCL6, FBL, ENPP2, SMOC2, RABGGTB, PCNP, SBDS, BRD7, UBE2E2, CAV1, ZNHIT1, TRAM1, PPP6C, DIMT1, ATP5PD, TMA7, CYBRD1, HACL1, STX2, MRFAP1L1, RPA3, RAB5IF, BFAR, IFI27, LRP10, ADCY3, ST6GAL1, ADARB1, ELK1, KANK1, COX7A1, CSNK2A2, RPA2, TAGLN, BAMBI, PRSS23, PROS1, RPS29, SERPINH1, RHOQ, INSIG2, NECTIN3, NPTX2, COPS7A, RAB8B, POLR3GL, GLS, BTG2, FNDC3A, OSBPL1A, CAMSAP2, MYH11, SPIN4, SLC38A1, ESYT1, SNRPF, SOWAHC, MYH10, VCP, NDUFS8, TM2D1, TGFBR2, NSMCE4A, PHIP, SF3B6, GTPBP6, ZHX3, HOXC8, FAM89A, INTS3, VPS41, SLC25A23, REXO2, NCF2, COX7A2, CNIH1, ANKDD1A, CACNB3, RPS26, RPS6KA2, CNN3, TCEAL8, FOXO1, ATP13A1, POLR2G, ESAM, POLE3, COX6A1, NAV2, RPS27A, ZFAND2A, AHCYL1, CLDN5, TMEM126B, RPLP1, RPL21, MAP3K6, HMGCS1, CYB5A, EDF1, LRRC17, CCDC25, ZNHIT3, ZNF275, SLC44A1, HSPB7, CCR6, GMDS, FCN1, LMO4, TMED7, SLMAP, RARS1, SUN2, GASK1B, GLDN, PPIC, ITM2C, NFATC2IP, PTEN, NFIX, SAE1, MPC2, BBX, SLC11A2, PRPF8, ACLY, KPNB1, LRRC8A, ULK1, CBX6, DSEL, POLR2I, UBQLN1, NFIB, ACTC1, ZFYVE21, DIXDC1, RNF14, PTS, HOXC4, RPL30, NQO1, PTGIS, BAG3, AXIN2, CCNG1, GPN2, SNRK, CCDC90B, NBPF10, PCYOX1, PAPSS2, FKBP2, TMEM237, GABARAPL2, CIRBP, IFNGR1, RPL35A, PPP2CA, SMAD5, RAD21, DDB1, LAMTOR3, OGA, NSA2, FEZ1, NDUFS5, SRSF8, COX16, XPO1, ARMCX2, ANKRD46, MCEE, NOX4, AKR1C3, HSP90B1, TXN, MRPL33, NXPH3, RSBN1, C2CD5, ADGRF5, PPBP, FHIP2A, SUSD2, CYC1, SYF2, C9orf78, C5orf46, COL5A2, CUTA, CD74, ERH, ALDH18A1, CAVIN1, CDK5RAP1, DUSP3, ASB8, CLDN12, ALKBH5, AP2S1, GNB5, CPE, DMXL2, UBE2D3, CDC42, PCNT, RAB5C, SUZ12, CKS1B, GPX3, HDHD2, ATP5PO, ECI1, CCT2, SDC4, LDLR, SAR1A, LDOC1, PHF2, ITGA10, TCEA3, HPS6, HBB, ETS2, ARL2BP, ZNF25, TRIM4, TIMM22, VGLL4, HIBADH, UTP6, HMGN4, OXR1, MRPS17, RASL12, SNURF, DDRGK1, MDH1, AHCTF1, BUD31, CYYR1, MRPL36, POLR2H, MRPS15, ALKAL2, GSDMB, DRG1, MYO1F, HSPB2, RABEPK, SIGMAR1, TMEM97, CD99, CHSY1, ALCAM, ATL3, RPL7, ST3GAL1, CCDC59, FXR1, ALDH9A1, SH3BGRL2, ATRAID, EIF1B, ATP5F1C, TMX1, HRCT1, STT3A, KLHDC2, RCN2, CBS, RAB2B, PIP4K2A, IL6, TST, WDR20, DDIT4, SUMF1, FLNC, GPD1L, HES4, RAB11FIP3, SKIC8, PLEKHH3, NDUFA11, SKP1, ANO1, WDR4, CLIC4, SNTB2, GFOD1, ALOX5AP, PHGDH, ZW10, COMMD5, TAX1BP1, OSBPL2, HSP90AA1, C12orf57, LAMTOR5, ITGA11, DUSP26, RTN4, ARHGEF7, ECPAS, PDHB, TXNDC5, HIPK2, SELENOS, SPTLC1, IFITM3, SETMAR, THUMPD1, ZMAT3, EPAS1, ACTG2, ACO1, COX5B, PSMG2, RPS25, RPA1, TXNDC17, ITGB1, PSMA2, RPS13, KCNMB1, PLCB2, VDAC3, RPS17, TMEM216, SNRPB2, CRYAB, PRRX2, RAVER2, HACD1, PDGFRA, RFTN2, MTHFD2, EXOSC10, ARMC1, MRPS16, UBE2J1, UBAC1, TJAP1, CPNE8, PSMC5, BLVRA, PRDX1, YWHAB, MRPL3, RAB34, LSM5, CYP1B1, FAM120A, TBCA, ATP1A2, ZNF207, BNIP3, DSTN, MCTS1, ELOB, ZRANB2, RPS14, RNF38, CAMK2G, COA3, PPP4R3B, PPP1CC, IPO11, SETBP1, ANAPC16, SRPX, FCGR3B, UPF2, COX8A, MMADHC, SPTSSA, ATPAF1, MTURN, ELOC, SEMA4A, AKAP11, MYLK, ARK2N, PAPOLA, LIMS2, GPM6B, MFAP5, ZBTB40, TM9SF2, ABI3BP, HLA-DQB1, LEPROT, RAB3GAP1, XBP1, SNIP1, IFT25, USF1, HDHD5, CSRP1, LPAR1, PRNP, MAGED1, LAPTM4B, PGRMC2, CDR2L, TPRKB, POGK, MYO1D, FEZ2, CFH, CBX3, GLG1, MED28, TMEM204, ZBTB16, PFDN5, SUOX, ARHGEF18, PFKM, ICMT, PRPS2, SLTM, TCEAL4, HTRA1, TRPC1, THOC7, ANAPC11, PDGFRB, PLN, SLC25A43, ST13, DDX1, EIF2B4, DCAF6, TSPYL1, RNF150, YAP1, HACD2, MRPL24, PLEKHB2, ELF1, UBLCP1, CTPS1, PHYH, MINDY3, CDH11, HOXB7, CES1, VPS4B, DDT, TMED9, ZNF627, PRKD1, FH, CITED2, FMO2, RGS5, GHR, SLC24A3, FAM168A, ESD, MPC1, XPR1, PALLD, OSM, PPP3R1, ENTREP3, HFE, CAPG, UFSP2, LMO3, FBXO21, BOD1, EVA1C, RNF217, F2R, CDKN1B, GGNBP2, MRPL13, RPS3A, LONP2, AEBP1, MSH3, LDB2, RPL10A, COBLL1, FOXJ2, SPARCL1, DBT, C5orf15, NOL11, TMED2, MTSS1, HBA2, VBP1, LGR6, MTMR6, IFT38, CEBPZ, PIK3R2, CPED1, YBX3, GNA11, CD83, NDUFA3, LRRC47, TGM2, UGDH, RO60, NUP205, ILK, FTH1, ARL1, MGST3, LSM3, DACT3, UBE2N, TPRG1L, VMA21, ESYT2, TNC, PMM1, MKNK2, HEYL, NOTCH3, FAF2, MFSD11, SUB1, PTMS, MYADM, RAB23, CLIP3, CTDSPL, AGL, GALNT15, ENOPH1, DHRS7, FBLN5, SLC25A4, TSC22D3, MRPS22, TMEM43, BLCAP, TBX2, RDX, COPS8, CNN1, EGLN2, SS18L2, PDK3, PUM1, ZNF358, RFTN1, PHPT1, TMEM203, COL4A1, ACACB, SKIC3, ADGRL2, TSPAN9, PRDX3, EIF4A2, RALGAPA1, CLASP1, IGFBP5, FOXN2, LBH, LAMP2, FRZB, COPB1, PPP3CB, GOLPH3, UBB, FABP4, SSR4, MTMR9, MRPS6, GP9, TBL1X, CD163, MMP12, HAUS2, CSPG4, OPTN, HNRNPAB, ID2, ACTN4, RBPMS2, HOXA5, DENR, SYNM, SCAMP1, PTMA, CYP4X1, SYT11, NME3, TMED3, NR4A3, PELO, COL6A3, INTS10, HEY2, SEC11A, CTHRC1, HAUS7, GLIPR1, CHMP2A, MYO1C, YARS1, PRDX4, SFT2D1, SDS, TMCO1, RPRD1A, BRK1, CDK19, LRFN3, CSE1L, SPIRE1, DNAJA1, EPDR1, DCBLD2, POLR2C, TRAK2, LANCL1, RPAIN, CSRP2, COL18A1, C1QBP, GTF2H5, H3-3B, AMFR, PLEKHA1, IGFBP3, PPA2, ECI2, APEH, SHROOM3, GLRX, MSANTD4, MPRIP, CKAP4, CAV2, SNX2, PHKB, TUFM, STX8, MTRR, TCEAL9, CNIH4, PRMT5, WDR82, C1QTNF1, CCDC9B, HSCB, SSPN, NDUFB2, CPNE3, TSPAN7, ADH1B, DAG1, EPHB4, RBX1, NDUFAB1, SLC20A2, KCTD10, CLIP1, CKLF, DLST, KCTD3, GNG10, RABGAP1, TUBB1, TSKU, USP38, RPS27, IARS2, VPS35, PIGY, NDUFA9, CXCL12, TMEM50B, TMEM106B, LSM2, DNAJB6, MYL6B, EDNRA, MTMR11, PRDX6, PTPN11, ATL1, ID1, MSRB3, WDR55, GLRX5, RPL38, GOLGA5, RBFOX2, CLDND1, RPL27, FAM177A1, DNAJA2, FYCO1, TEAD2, MYOM1, DAAM1, NDUFA8, SVIL, SELENOK, RSPRY1, GFPT1, MT1A, TUBA1A, NCKAP1L, MAMDC2, DAD1, TENT5B, ADD1, NR4A2, SSR1, NEDD9, RPS27L, SIK1, EMC7, FCHO2, CKMT2, PPP1CB, PSMC1, CCDC3, FEM1C, SMARCA4, VAMP5, RBMS3, VAMP3, TPSAB1, RPN1, EFNA1, HNMT, EMC1, GUK1, CREBRF, PRDM11, RNF7, CLMP, PARM1, SYPL1, UQCRQ, CAMLG, HSD17B12, GNB4, SLC38A2, PDE8B, COL4A5, FICD, RAB3IP, CD47, MMGT1, COXFA4, MRPS31, CYFIP2, TMEM120A, ITGA1, DEGS1, RTRAF, RPS5, MOAP1, DDX47, MT1M, FCN3, PSMD6, ADO, LYVE1, RHOBTB3, NGDN, ROCK1, RGL1, RPS24, TACC1, RBP1, AKTIP, PNPO, DHX15, AUTS2, COA5, CXCL8, RCOR3, ACAT1, ANPEP, PGRMC1, PMEPA1, RPF2, NHP2, PLAUR, FHL5, WAC, CCDC71, HBG1, CPQ, CCT7, NBPF9, MCAM, G0S2, PSMB7, COX6C, IGFBP7, C1S, CAPZA2, TMEM47, IMP4, CAP2, UGP2, FAU, MXD4, PRCP, ARGLU1, DYNC1I2, RLIG1, SERINC1, FOXC1, ATF4, SMTN, PCBP2, RABAC1, PNRC2, GADD45A, GRK5, HIGD1A, MRPS18B, SARNP, RNF20, UCP2, ARL17A, ATP6AP2, RPS6, NCK2, TCEAL2, ZC3H12A, LARP6, EBNA1BP2, EEF2, KLHL28, CHURC1, NMD3, UBE2E1, RPL17, TSC22D2, PLPBP, PRKAR1A, ASS1, FAM107A, PPFIA1, MYCBP2, DENND4C, S1PR3, WTAP, DYNLRB1, NOP10, EXT2, ARHGEF10, ERGIC1
Column: medi-99-e20404-s001.xlsx-adj_p_value小于0_05和log绝对值大于1-Gene_symbol
Caption: Supplemental Digital Content

Genes (182): NFKB1, EGFR, CREBBP, HDAC1, KDM2A, KMT2A, BPIFA1, HNF1A, TH, TEAD2, GATA4, NCOR1, SIRT1, DNMT1, TCF3, DDIT3, MUC1, PKM, TGFB1, PELP1, KLF3, AKT2, FOSL1, LIN28A, ZEB2, E2F1, MEF2D, DTX1, TFAP2A, BMP4, SREBF2, HDAC4, MYCN, TAF15, E2F2, TP63, HNF4A, ELK1, TAL1, CDKN1A, TLX3, TLX1, EHMT2, BMP2, EGR1, RUNX2, SPRR2A, UBE2I, CEBPA, ETV4, ESR2, MAX, KLF2, IRF1, PBX1, NFATC3, BMPR1B, HIF1A, CDK4, SUZ12, REST, MAPK14, GATA1, NKX2-5, DDX5, HOXA9, NANOG, ZEB1, MXI1, POU5F1, TCF4, DOK7, MYC, KLF5, PIM1, FOXO3, SOX4, YAP1, E2F3, FOXF2, JUN, GFI1, TNF, MEN1, BMP6, TWIST1, EP300, SMAD4, SIX1, MEIS1, LEF1, KLF9, DDX53, EED, TP53, IL1B, MAFB, REL, HDAC3, TEAD1, GATA2, BMI1, CCND1, BMPR1A, MITF, NFE2L2, PLK1, PTEN, FOXM1, MNT, RARA, KDM2B, GRHL2, SOX2, SMAD1, NR1H3, MECOM, CEBPB, RUNX1, GRHL3, STAT1, ZFP42, EPAS1, NFIB, MBD2, ARNT, JMJD1C, TCF7L2, CREB1, ETV5, ESR1, SP7, NR5A2, GATA3, HDAC2, PAX4, YY1, CTNNB1, KDM1A, KLF4, STAT3, PRDM1, SNAI2, ETS1, KDM4A, FOXP3, NFE2, BRD7, SPI1, SNAI1, EZH2, NR1H4, SON, HSF1, RELA, AHR, EMSY, SMAD3, SP1, STAT4, ERG, HES1, DNMT3A, TP73, HSF2, ZBTB4, KDM5B, MEF2A, KLF8, FUS, ZBTB7A, ASCL2, ETS2, KAT2B, MYB, PPARA, FOS, PPARG, ZIC1, AR, ATF4, CDKN2A
Column: medi-99-e20404-s008.xlsx-Sheet1-Souce_node
Caption: Supplemental Digital Content

Paper: PMC7250035
